Gene lists read by software from the paper's tables and supplementary files (Rummagene). Names were converted to human gene symbols, whatever the organism studied; row order is not kept.

Genes (40): TXK, VAV2, BCAR3, TNS2, TEC, BMX, HCK, GRB14, MATK, FRK, TNS1, STAP1, GRB10, VAV1, GRAP2, FES, FGR, LYN, GRB2, BLK, SH2D2A, CRK, INPPL1, SHC1, TNS4, FER, CRKL, ABL2, SH2D1A, LCK, YES1, BTK, NCK2, SRC, SH2D1B, SHC3, ABL1, PTK6, NCK1, ITK
Column: pone.0062732.s007.xlsx-Sheet2-Unnamed_0; pone.0062732.s008.xlsx-Sheet2-Unnamed_0
Caption: to the SVM scores. Considering the top ranked and most reliable 50 predictions (see **File S1**)  Genome-wide top predictions by each SH2 domain. Genome-wide top 50 predicted interactions for each human SH2 domain are reported.(XLSX)  Click here for additional data file

Genes (35): STAP1, LCK, GRB10, PTK6, ITK, FRK, BLK, ABL2, SH2D3C, HCK, GRB2, BTK, TNS4, GRB14, CRK, ABL1, FES, NCK1, CRKL, LCP2, SH2D1B, SH2D1A, CLNK, FGR, FER, SHC3, MATK, GRAP2, SH2D2A, NCK2, BMX, SHC1, INPPL1, LYN, BCAR3
Column: pone.0062732.s006.pdf-0-Domains; pone.0062732.s005.pdf-0-Domains
Caption: increases to 47/51 = 92.2% cases when we consider the AUC PR measure (see **Table S2**)  Comparison of linear and non-linear kernel. AUC ROC and AUC PR comparison of linear and non-linear kernel for each SH2 domain.(PDF)  Click here for additional data file

Genes (37): CLNK, LCP2, TNS1, CRK, TNS4, SH2D1A, LYN, GRB10, GRB14, INPPL1, SHC1, ABL2, TNS3, HCK, PTK6, TEC, CRKL, BCAR3, SH2D2A, LCK, FRK, NCK2, ITK, TNS2, BLK, NCK1, MATK, SOCS2, SOCS5, SH2D1B, GRAP2, FGR, ABL1, GRB2, SRC, TXK, BTK
Column: pone.0062732.pdf-0-Domains

Genes (34): FER, TNS4, CRKL, PTK6, HCK, LYN, GRAP2, SH2D2A, ITK, ABL1, GRB10, ABL2, INPPL1, BLK, CRK, GRB14, TNS2, BMX, FGR, STAP1, SRC, MATK, SH2D1A, SH2D1B, FES, NCK1, NCK2, SHC3, GRB2, BCAR3, LCK, LCP2, FRK, TEC
Column: pone.0062732.pdf-2-Unnamed_0

Genes (11): TNS1, YES1, SOCS5, TEC, SRC, VAV2, SOCS2, VAV1, TXK, TNS3, TNS2
Column: pone.0062732.s005.pdf-1-Domains
Caption: up to 15 times more abundant than information on the lack of interactions (see **Table S1**)  Imbalanced dataset. Imbalanced level for confirmed presence or absence of peptide interactions with techniques 51 SH2 domains of this study.(PDF)  Click here for additional data file

Paper: PMC3656881
